Source: Rummagene, which extracts columns of genes from supplementary tables. Genes are given as human symbols even where the study used another organism, and not in the table's order.

Genes (13): ART4, BAALC, CATSPERQ, ELFN2, FCGR3A, MAOB, PAX2, PHF8, RASGRF1, STARD3, TCEAL9, ZC3H18, ZNF41
Column: jamanetwopen-e2024329.nxml--Gene
Caption: β = 0.001854, q = .02, cg18956825 (no known gene; β = −0.00233, q=.04) (**Table 3**)  Top 20 Statistically Significant CpG Sites in EWAS of Neighborhood Deprivation, Sister Study 2003-2009 (N = 2621)aMAOBSTARD3ARIH2OSZC3H18PHF8ZNF41WBP5PAX2BAALCELFN2ARGFXP2TMEM249FCGR3AART4RASGRF1

Paper: PMC7643028
